Paper: PMC9203850
Source: Rummagene, which extracts columns of genes from supplementary tables. Genes are given as human symbols even where the study used another organism, and not in the table's order.

Column: DataSheet_2.xlsx-Table_S3-Unnamed_4
Caption: To compare the prediction accuracies of C3 and the other reported prognostic models ( **Table S2**)  Click here for additional data file
Genes (30): ADIPOR2, ADM, ANGPTL4, AP3B1, CCL20, CD79A, CTF1, DKK1, GPI, HGF, HLA-DOB, HSPA2, HSPA4, IL22RA1, IL23R, LGR4, LIFR, MAP3K8, PAK4, PDGFB, PIK3CG, PSMC6, PSMD2, PTPN6, RELA, RFXAP, RXRB, SHC1, VEGFC, XCR1
